Source: Rummagene, which extracts columns of genes from supplementary tables. Genes are given as human symbols even where the study used another organism, and not in the table's order.

Genes (17): DIO2, DIO3, GPX2, GPX3, GPX4, GPX6, SELENOI, SELENOK, SELENOM, SELENON, SELENOO, SELENOS, SELENOT, SELENOV, SELENOW, TXNRD2, TXNRD3
Column: v1.xml-Table_1-SelenoproteinCategory

Paper: PMC6168369
